Gene lists read by software from the paper's tables and supplementary files (Rummagene). Names were converted to human gene symbols, whatever the organism studied; row order is not kept.

Genes (6): EGF, GAPDH, KDR, NANOG, POU5F1, VEGFA
Column: 13287_2020_1662_MOESM1_ESM.docx-0-Genes
Caption: PCR kit (Life Technologies, USA). The primers for RT-PCR are listed in Additional file **1**  Additional file 1: Table S1. Primers for RT-PCR

Paper: PMC7137341
